Paper: PMC7654179
Source: Rummagene, which extracts columns of genes from supplementary tables. Genes are given as human symbols even where the study used another organism, and not in the table's order.

Column: 13075_2020_Article_2343.nxml--Unnamed_0
Caption: average UMI counts for each gene across all cells in the respective group (Fig. **4**)  Top 10 differentially expressed genes comparing paired frozen media (CryoStor® CS10) compared to fresh media (RPMI) skin samples. Full 123 DEGs are in SupplementKRTDAPDSC3S100A14PERPDSPSERPINB2AQP3LY6DSERPINB5KRT2
Genes (10): KRT2, KRTDAP, AQP3, DSC3, SERPINB5, S100A14, DSP, LY6D, PERP, SERPINB2
